Paper: PMC4695201
Source: Rummagene, which extracts columns of genes from supplementary tables. Genes are given as human symbols even where the study used another organism, and not in the table's order.

Column: oncotarget-06-24499-s002.xlsx-Supplementary_Table_1-Gene
Caption: KRAS alteration together with MYC mutation [10], which was not included in this panel (**Supplementary Table 1**)
Genes (46): ABL1, AKT1, ALK, APC, ATM, BRAF, CDH1, CDKN2A, CSF1R, CTNNB1, EGFR, ERBB2, ERBB4, FBXW7, FGFR1, FGFR2, FGFR3, FLT3, GNAS, HNF1A, HRAS, IDH1, JAK2, JAK3, KDR, KIT, KRAS, MET, MLH1, MPL, NOTCH1, NPM1, NRAS, PDGFRA, PIK3CA, PTEN, PTPN11, RB1, RET, SMAD4, SMARCB1, SMO, SRC, STK11, TP53, VHL

Column: oncotarget-06-24499-s002.xlsx-Supplementary_Table_2-Unnamed_1
Caption: KRAS alteration together with MYC mutation [10], which was not included in this panel (**Supplementary Table 1**)
Genes (256): ABCB1, ABCC1, ABCC2, ABL1, ACTR3B, AKT1, AKT2, AKT3, ALCAM, ALK, ANLN, APC, APEX1, APOD, AR, ARID1A, ARID1B, ARID2, ATM, ATRX, AURKA, AURKB, BAG1, BCL2, BIRC5, BLVRA, BMP1, BMP2, BMX, BRAF, BRCA1, BRCA2, CAV1, CAV2, CCNA1, CCNA2, CCNB1, CCNB2, CCND1, CCND2, CCNE1, CD24, CD44, CD68, CDC20, CDC6, CDH1, CDH2, CDH3, CDK4, CDK6, CDKN1A, CDKN1B, CDKN2A, CENPF, CEP55, CLDN3, CLDN4, CLDN7, CLTC, CSF1R, CTNNB1, CTSV, CXCL12, CXCR2, CXCR4, CXXC5, DDR2, DHCR24, DUSP4, EGFR, EHF, ELF1, ELF2, ELF3, ELF4, ELF5, ELK1, ELK3, ELK4, EPAS1, EPHA2, EPHB4, ERBB2, ERBB3, ERBB4, ERF, ERG, ESR1, ETS1, ETS2, ETV1, ETV2, ETV3, ETV4, ETV5, ETV6, ETV7, EXO1, EZH2, FASN, FBXW7, FEV, FGFR1, FGFR2, FGFR3, FGFR4, FLI1, FLT1, FLT3, FLT4, FOS, FOXA1, FOXC1, FZD7, GABPA, GAPDH, GNA11, GNAQ, GNAS, GPR160, GRB7, GSTM1, GUSB, HIF1A, HNF1A, HRAS, HSP90AA1, HSPA1A, HSPB1, ID1, ID2, ID4, IDH1, IDH2, IGF1R, INPP4B, ITK, JAG1, JAK1, JAK2, JAK3, JUN, KDR, KIF2C, KIT, KRAS, KRT14, KRT17, KRT5, KRT6A, MAP2K1, MAPK1, MAPK14, MAPK3, MAPK8, MAPT, MCL1, MDM2, MDM4, MELK, MET, MIA, MKI67, MLH1, MLPH, MME, MMP10, MMP11, MMP13, MMP2, MMP9, MPL, MTOR, MYBL2, MYC, NAT1, NDC80, NF1, NFKB1, NFKB2, NOTCH1, NOTCH2, NOTCH3, NOTCH4, NPM1, NRAS, NTRK1, NUF2, OLIG2, ORC6, PAK1, PCNA, PDGFRA, PDGFRB, PGR, PHGDH, PIK3CA, PIK3R1, POU5F1, PTCH1, PTCH2, PTEN, PTPN11, PTTG1, PUM1, RB1, REL, RELB, RET, ROS1, RRM2, SCUBE2, SFRP1, SLC39A6, SMAD2, SMAD4, SMARCB1, SMO, SNAI1, SNAI2, SOX2, SPDEF, SPI1, SPIB, SPIC, SRC, STAT3, STK11, SYK, TBP, TEK, TFRC, TIE1, TIMP2, TIMP3, TIMP4, TMEM45B, TOP1, TP53, TP63, TUBB, TWIST1, TYMS, UBE2C, UBE2T, VCAM1, VEGFA, VHL, VIM, WNT3A, WNT5A, WNT5B, YBX1, ZEB1, ZEB2
